Paper: PMC9886283 (part 118 of 238)
Gene lists read by software from the paper's tables and supplementary files (Rummagene). Names were converted to human gene symbols, whatever the organism studied; row order is not kept.

Column: Table1.XLSX-target_module_dn_symbol-Unnamed_74
Caption: Click here for additional data file
Genes (2363): A2M AACS AADAC AAMDC AAR2 ABAT ABCA2 ABCA5 ABCC3 ABCC6 ABCC8 ABCC9 ABCD3 ABCE1 ABCF1 ABCF2 ABCF3 ABHD2 ABHD3 ABITRAM ACACA ACACB ACAT1 ACE ACIN1 ACKR3 ACLY ACOT9 ACOX1 ACSF2 ACTB ACTN4 ACTR10 ACTR1A ACTR1B ACYP1 ADA2 ADAMTS6 ADAMTSL2 ADCY3 ADGRE5 ADGRG1 ADH1A ADH1B ADI1 ADNP ADSL ADTRP AFG3L2 AGFG1 AGFG2 AGL AGO3 AGPAT2 AGT AHDC1 AHI1 AK1 AK2 AKAP11 AKAP7 AKIRIN1 AKR1A1 AKR7A2 AKR7A3 AKT1 ALAS1 ALDH9A1 ALG5 ALG6 ALOXE3 ALPK1 AMD1 AMOT ANAPC1 ANAPC15 ANAPC2 ANGEL2 ANGPT2 ANGPTL7 ANKEF1 ANKH ANKLE2 ANKMY1 ANKRD1 ANKRD26 ANKRD49 ANKRD6 ANKZF1 ANO2 ANP32E ANXA2 ANXA5 ANXA7 AOAH AP3B2 AP3M2 AP5Z1 APEX1 API5 APIP APOBEC2 APOLD1 APPL1 APRT AQP4 ARAP1 AREL1 ARF1 ARF4 ARF5 ARF6 ARFIP2 ARG1 ARG2 ARHGAP10 ARHGAP11A ARHGAP19 ARHGAP25 ARHGAP32 ARHGAP35 ARHGAP5 ARHGEF15 ARHGEF28 ARHGEF4 ARID3B ARK2N ARL14 ARL2 ARL3 ARL6IP1 ARL6IP4 ARL6IP5 ARMC1 ARMCX4 ARMCX5 ARMCX6 ARNT2 ARPC1A ARPC5 ARPP19 ARSF ASB8 ASF1B ASH2L ASIC3 ASMTL ASPH ASPM ASRGL1 ASS1 ASTE1 ATF1 ATF5 ATMIN ATP10A ATP11B ATP2B2 ATP5F1B ATP5F1E ATP5MC2 ATP5ME ATP6AP1 ATP6AP2 ATP6V0E1 ATP6V1G1 ATP8A1 ATP8B2 ATPAF2 ATRX ATXN10 ATXN7L3B AUNIP AUP1 AURKA AURKAIP1 AURKB AVPR1A B4GALNT1 B4GAT1 BABAM2 BACE2 BACH1 BAG1 BANF1 BAZ1A BCAP31 BCAS1 BCAT2 BCL11A BCL7A BCL7B BDH1 BDH2 BEAN1 BEGAIN BEND5 BEST1 BEX4 BFSP1 BIN1 BIRC5 BLM BLMH BLNK BLTP3B BMAL2 BMI1 BMP5 BMS1 BNC1 BNIP3 BNIP3L BRD4 BRD9 BRINP1 BRINP2 BSPRY BST1 BTBD1 BTBD8 BTG3 BTN2A2 BUD23 BZW1 C11orf21 C11orf24 C19orf53 C1D C1QTNF1 C1R C2CD2L C2CD5 C3AR1 C4BPA C5AR1 C6 CA11 CACNA1A CACNA1C CACNA1G CACNA2D1 CACNB2 CACNB3 CACNG2 CACNG4 CALU CALY CAMK1 CAMK1D CAMK1G CAMKV CAMP CAMSAP2 CAMTA2 CANT1 CAP1 CAPN15 CAPN2 CAPN7 CAPNS1 CAPZA1 CAPZB CARD10 CARD9 CARHSP1 CARM1 CARTPT CASC3 CASP1 CASP10 CASP3 CASP6 CAST CBFA2T3 CBFB CBLC CBLN1 CC2D1A CCDC28B CCDC59 CCDC6 CCDC86 CCL11 CCL2 CCL21 CCL8 CCNA2 CCNB1 CCNB1IP1 CCNB2 CCNC CCND2 CCNH CCNI CCNJL CCNT2 CCPG1 CCR4 CCT4 CCT5 CCT7 CD151 CD163 CD164 CD1A CD2 CD247 CD300C CD320 CD34 CD36 CD3E CD40 CD5 CD53 CD59 CD81 CDC123 CDC20 CDC25A CDC25B CDC34 CDC37L1 CDC42EP2 CDC45 CDC7 CDCA3 CDCA4 CDH13 CDH16 CDH20 CDIP1 CDK1 CDK19 CDK2AP1 CDK7 CDKL1 CDKN2B CDKN2D CDKN3 CDO1 CDT1 CEMIP2 CEND1 CENPA CENPN CEP104 CEP112 CEP164 CEP55 CEP72 CEP85 CETN2 CETN3 CFAP44 CFAP46 CHAC1 CHAF1A CHCHD2 CHCHD3 CHD3 CHD5 CHEK1 CHEK2 CHERP CHI3L1 CHIC2 CHM CHMP1B CHMP4A CHMP7 CHPT1 CHRDL1 CHSY1 CIAPIN1 CIB1 CINP CIRBP CKAP2 CKAP4 CKAP5 CKB CKLF CKS1B CLCA2 CLCA4 CLCN2 CLDN11 CLDN5 CLEC1A CLINT1 CLIP3 CLK4 CLN6 CLN8 CLPB CLSTN1 CLSTN2 CLTA CLTB CLUH CMA1 CMC2 CMTM6 CNDP2 CNGA1 CNKSR1 CNNM1 CNOT7 CNPY2 CNTN2 CNTNAP2 COA1 COA4 COASY COG2 COG4 COL17A1 COL4A4 COL6A3 COL8A2 COL9A1 COLEC11 COPB1 COPB2 COPG1 COPS3 COPZ2 COQ3 CORO1B COTL1 COX15 COX17 COX5A COX5B COX6B1 COX7A1 COX8A CPA3 CPE CPLANE1 CPNE1 CPNE3 CPSF1 CR2 CRABP2 CRCP CREBL2 CRELD1 CRHR1 CRISP3 CRISPLD2 CRK CRMP1 CROCC CRTAP CRTC1 CRY2 CRYL1 CRYZL1 CSAD CSF1 CSF2RB CSK CSNK1A1 CSNK1E CSNK1G1 CSRP1 CTCF CTDSP2 CTF1 CTIF CTNNAL1 CTNND1 CTNS CTPS1 CTSA CTSL CUL4B CUL9 CUTC CXCL14 CYBB CYBC1 CYC1 CYP27A1 CYP3A4 CYP4B1 CYP7B1 CZIB DAAM2 DAGLA DAP3 DAPK3 DAZAP1 DBF4 DBF4B DCAF6 DCHS1 DCLRE1A DCTD DCTN5 DCTN6 DCXR DDAH1 DDB2 DDIT3 DDN DDO DDOST DDR1 DDX21 DDX39A DDX46 DDX47 DDX52 DDX54 DECR1 DEDD DEK DENND2A DENND2B DENND4B DENND5A DENR DESI2 DFFA DGKD DGKQ DHRS3 DHX15 DHX40 DIP2A DIPK1A DIPK2B DIS3 DKC1 DKK1 DLD DLGAP5 DLK1 DMPK DNA2 DNAAF5 DNAH17 DNAH6 DNAJA1 DNAJA3 DNAJB1 DNAJC11 DNAJC2 DNAJC24 DNAJC28 DNAJC3 DNAJC8 DNAJC9 DNASE1 DNASE1L1 DNM1L DNMT3A DOCK3 DOK5 DOLK DONSON DPEP2 DPF1 DPP4 DPYD DPYSL2 DPYSL3 DPYSL4 DRC11 DRICH1 DSCAM DTL DTYMK DUS1L DUSP11 DUSP2 DUSP26 DUT DVL2 DYNC2I1 DYRK1B DYRK4 EBAG9 EBLN2 EBNA1BP2 EBP ECHDC2 ECHS1 ECI2 ECPAS EDEM1 EDN1 EDNRA EED EEF1A1 EEF1A2 EEF1B2 EFCAB14 EFR3B EGLN1 EHBP1L1 EHD3 EIF2AK1 EIF2B1 EIF2B2 EIF2S1 EIF3D EIF3F EIF4A1 EIF4B EIF4EBP1 EIF4H EIF5 EIF6 ELAVL2 ELAVL3 ELAVL4 ELOVL6 EMC2 EMC8 EMID1 ENDOD1 ENDOU ENO1 ENTREP2 ENTREP3 ENY2 EPHA4 EPHX2 EPM2A ERBB4 ERG28 ERGIC2 ERLIN1 ERO1A ERP29 ESM1 ETFB ETFDH ETV7 EVA1B EXOC7 EXOG EXOSC10 EXOSC4 EXOSC9 EXPH5 EXT1 EXTL2 EYA4 EZH2 F2R FAAP100 FABP5 FADS1 FAM111A FAM114A1 FAM114A2 FAM216A FAM234B FANCI FANCL FAS FASTKD5 FBL FBP1 FBXL14 FBXL18 FBXL6 FBXL7 FBXO38 FBXO41 FBXO46 FBXO5 FBXO7 FBXO9 FBXW11 FCGR2A FCHO1 FCRL2 FEM1B FER FEZF2 FGD2 FGF7 FGFR3 FHL2 FIBP FKBP15 FKBP3 FKBP4 FLI1 FLNC FLT1 FLT3LG FMO4 FMR1 FN1 FN3KRP FOLR2 FOSL2 FOXN1 FOXO3 FPGS FPR3 FRAT2 FRS3 FSTL1 FUT1 FUT3 FUZ FXR2 FXYD5 FXYD7 FZR1 G0S2 G3BP1 G3BP2 G6PC3 GAB1 GABBR2 GABPA GABPB1 GABRD GABRG2 GABRG3 GAD2 GADD45GIP1 GAL3ST1 GAL3ST4 GALE GALK2 GALNT1 GALNT10 GALT GART GAS1 GATAD1 GATD3 GBE1 GBX2 GCC1 GCK GCLM GDAP1 GDAP2 GDI1 GEMIN2 GEMIN4 GEMIN6 GFOD1 GFPT1 GFUS GGCT GGCX GGNBP2 GGT5 GINS3 GLCE GLI1 GLIPR1 GLO1 GLRX3 GLS GLS2 GLT8D1 GLYAT GLYR1 GM2A GMCL1 GMPR2 GNAI2 GNAS GNG13 GNG5 GNL3 GNLY GNPDA1 GNPTAB GOLGA2 GOLGA3 GOLIM4 GOT2 GPATCH2L GPBP1L1 GPLD1 GPN3 GPR135 GPR143 GPR19 GPR39 GPR4 GPR85 GPRASP3 GPS1 GPX1 GPX3 GPX4 GRAP2 GREB1 GRHL2 GRIA3 GRIA4 GRIK4 GRIN1 GRIN2C GRK6 GRTP1 GRWD1 GSPT1 GSS GTF2E1 GTF2E2 GTF2H5 GTF2IRD1 GTPBP4 GTPBP8 H2AC25 H2BC11 H2BC21 H2BC9 HACD3 HACL2 HADH HADHA HAPLN2 HARS2 HAS2 HAT1 HAUS4 HAX1 HBS1L HDAC1 HDAC2 HDAC4 HDDC2 HDLBP HEATR6 HERPUD1 HIF1A HIGD2A HILPDA HIRA HJURP HK1 HK3 HLTF HMG20B HMGA1 HMGB3 HMGCS1 HMGN3 HMMR HMOX1 HNRNPA3 HNRNPAB HNRNPDL HNRNPH1 HNRNPK HNRNPR HNRNPU HOXA2 HOXA5 HOXB3 HOXB5 HOXC13 HPCAL1 HPF1 HPGDS HPN HPRT1 HPS1 HRAS HRH3 HRK HS3ST2 HSBP1 HSD17B10 HSD17B6 HSDL2 HSF1 HSP90AA1 HSP90B1 HSPA1A HSPA4 HSPA6 HSPA8 HSPB1 HSPB3 HSPB6 HSPBP1 HSPD1 HSPG2 HTATSF1 HTR1E HYAL4 IARS1 IARS2 IBTK ICA1 ICMT ID4 IDI1 IDS IER3 IFI16 IFITM2 IFNAR1 IFRD2 IFT140 IFT25 IFT27 IFT57 IFT70A IFT74 IGBP1 IGSF1 IGSF3 IK IKBKG IKZF3 IL12RB2 IL17RC IL23A IL32 IL6 ILK IMP3 IMPA2 IMPDH2 INAVA ING4 INHBB INPP5A INPP5K INPPL1 INSIG1 INSR INTS1 INTS15 IPCEF1 IPO13 IPO5 IPO7 IQCB1 IQGAP2 IQSEC2 IQSEC3 IRAK1 IRF9 ITCH ITGAE ITGB1BP1 ITGB1BP2 ITGB3BP ITGB4 ITGB5 ITPR3 JADE1 JADE2 JAK2 JCAD JMJD6 JPH2 JPT1 JUNB JUP KANK3 KANSL1L KANSL2 KAT2B KAT6A KAT7 KATNA1 KCNAB3 KCNC1 KCND1 KCNE4 KCNH6 KCNJ9 KCNK3 KCNMB1 KCNMB2 KCNMB4 KCNQ2 KCNS3 KCNV1 KCTD17 KCTD3 KDELR2 KDM2A KDM3A KDM4B KDM4D KDM6A KDM8 KDR KHDRBS1 KIDINS220 KIF20A KIF20B KIF2C KIF3B KIF3C KIFC1 KLF12 KLF13 KLF2 KLF6 KLF9 KLHL12 KLHL2 KLHL27 KLHL29 KLK1 KMT2A KNTC1 KPNA2 KPNA4 KPNA5 KPNA6 KRCC1 KRIT1 KRR1 KRT10 KRT18 KRT23 KRT37 LAG3 LAIR1 LAMA2 LAMA5 LAMB4 LAMP2 LAMTOR5 LANCL1 LAP3 LARP4 LARS1 LARS2 LATS1 LBR LCOR LDHA LDHB LDLRAD4 LEP LGALS1 LGALS4 LGMN LIAS LIFR LIG1 LIG3 LILRB2 LILRB5 LIN37 LIN7B LIPG LMAN1 LMCD1 LMNB2 LMO3 LONP1 LPGAT1 LPIN2 LRBA LRFN3 LRP2BP LRPAP1 LRRC14 LRRC15 LRRC32 LRRC41 LRRC59 LSM1 LSM14A LSM2 LSM3 LSM5 LSM6 LST1 LUC7L3 LY6E LYPLA1 LYST MAD2L1 MAGI2 MAN2A2 MAN2C1 MAP2K7 MAP3K13 MAP3K4 MAP3K5 MAP9 MAPK6 MAPK9 MAPKAP1 MAPKBP1 MARK1 MARK3 MAST1 MAT2A MATN1 MAU2 MAZ MB MBD1 MBOAT2 MBOAT7 MBP MBTD1 MC4R MCM3 MCM9 MCPH1 MCRS1 MCTS1 MCUR1 MDC1 ME2 MEAF6 MED24 MED28 MED4 MED8 MED9 MEPCE MERTK MEST METAP1 METTL18 MFAP3 MFAP3L MFF MGA MGAT2 MGST2 MICALL1 MICALL2 MID1IP1 MIEF1 MIF MILR1 MINK1 MIOS MISP MKRN2 MLEC MLX MMACHC MMD MME MMP2 MN1 MOAP1 MOB3B MOCS1 MOG MOGS MORC3 MOSPD2 MOSPD3 MPC2 MPHOSPH6 MPHOSPH8 MPP2 MPZ MPZL1 MRFAP1L1 MRM1 MRPL11 MRPL12 MRPL15 MRPL16 MRPL17 MRPL20 MRPL22 MRPL3 MRPL40 MRPL48 MRPL49 MRPL57 MRPS12 MRPS16 MRPS22 MRPS27 MRPS28 MRPS30 MRPS33 MRPS34 MRPS35 MSH2 MSH3 MSRA MST1 MSX1 MT1M MT2A MTCH2 MTCL2 MTERF4 MTHFD2 MTM1 MTO1 MUL1 MXI1 MYBL2 MYC MYCBP MYCBP2 MYDGF MYG1 MYH14 MYL12A MYO19 MYO1F MYO9B MYOZ1 N4BP2L2 N4BP3 NACA NACAD NALF1 NALF2 NANS NAP1L1 NAT10 NBEA NCAN NCAPD2 NCAPG NCAPG2 NCAPH NCBP2 NCF2 NCK2 NCSTN NDC80 NDOR1 NDP NDST3 NDUFA3 NDUFA8 NDUFB1 NDUFB11 NDUFB4 NDUFC1 NDUFS7 NDUFS8 NDUFV1 NECTIN1 NECTIN3 NEK2 NEK4 NEK7 NELFCD NEMP1 NEUROD2 NF1 NFE2L2 NFKBIA NHERF1 NHLRC2 NID2 NIN NIPA2 NIPSNAP1 NIT1 NIT2 NMB NME3 NME4 NMI NMRK1 NOAZFP NOC3L NOL11 NOL8 NOP14 NOP16 NOP2 NOP53 NOP56 NOTCH4 NPDC1 NPEPL1 NPEPPS NPL NPLOC4 NPM3 NPR1 NPTX2 NQO1 NR0B2 NR2F2 NR2F6 NR4A3 NRAS NRBF2 NRDC NRG1 NRIP1 NRN1 NRXN1 NSA2 NSL1 NT5C NT5C2 NT5DC2 NT5E NUCKS1 NUDC NUDCD3 NUDT1 NUP107 NUP188 NUP37 NUP43 NUP50 NUP54 NUP58 NUP62 NUP62CL NUP85 NUP88 NUSAP1 NVL NXPH3 OAZ2 ODR4 OGFRL1 OLFML2A OMD OPA1 OPCML OPLAH OR12D2 OR12D3 ORC1 ORC2 ORMDL2 OSBPL10 OSBPL1A OSBPL3 OSGEPL1 OSGIN1 OXA1L OXLD1 OXSR1 P4HA2 PA2G4 PACC1 PACS2 PAFAH1B1 PAFAH1B3 PAICS PAK2 PAK4 PALS1 PANK4 PAOX PARD6A PARN PARP1 PARP2 PARPBP PATZ1 PAWR PAXIP1 PBLD PBX1 PBX3 PCBD1 PCBP2 PCBP4 PCCB PCDH17 PCDH7 PCDHB12 PCDHB3 PCDHB6 PCGF2 PCK2 PCM1 PCMT1 PCNA PCOLCE2 PCSK1N PCYOX1 PCYT1B PCYT2 PDCD6IP PDE1A PDE1B PDE1C PDE6B PDE7B PDGFB PDGFRB PDHX PDK1 PDLIM2 PDPN PDS5A PDXDC1 PDZD7 PEBP1 PEF1 PELI1 PEPD PES1 PEX1 PEX10 PEX14 PEX7 PFAS PFDN2 PFDN5 PFKP PFN1 PGAM1 PGD PGF PGLS PGM1 PGM5 PGRMC1 PHB1 PHB2 PHC1 PHGDH PHKB PHYHIP PI3 PI4K2A PIAS4 PIDD1 PIGF PIGK PIGO PIK3CA PIK3CB PIK3R4 PIM2 PIN1 PIP5K1A PITPNM1 PITRM1 PITX1 PJA2 PKN1 PKN2 PLA2G15 PLA2G4A PLA2R1 PLAGL2 PLBD1 PLCH1 PLEC PLEK PLEK2 PLEKHB1 PLEKHF1 PLEKHH3 PLEKHM1 PLEKHO2 PLGRKT PLK1 PLK4 PLOD1 PLPP3 PLPPR2 PLVAP PLXNA1 PLXNB3 PMAIP1 PMEL PMF1 PMM2 PMP2 PMPCB PNO1 PNP PNPLA6 PODXL POLA2 POLD4 POLE2 POLG2 POLR1C POLR1D POLR1F POLR2H POLR2I POLR2K POLR2L POMP POP5 POPDC2 PPARA PPARGC1A PPAT PPCDC PPCS PPIA PPIE PPIF PPIL2 PPM1G PPOX PPP1CB PPP1R14B PPP1R37 PPP1R3A PPP1R8 PPP2R2A PPP2R3B PPP2R3C PPP2R5A PPP6C PPP6R3 PPWD1 PRAF2 PRCC PRCP PRDM10 PRDM13 PRDM2 PRDM4 PRDX1 PRDX3 PRIM1 PRKACA PRKAG1 PRKCI PRKG1 PRKX PRMT5 PROS1 PRPF19 PRPF39 PRPF4 PRPF40A PRPS1 PRPS2 PRRG4 PRSS53 PRUNE1 PSAT1 PSEN2 PSIP1 PSKH1 PSMA4 PSMA7 PSMB1 PSMB2 PSMB3 PSMB8 PSMC2 PSMD11 PSMD14 PSMD3 PSMD5 PSMD8 PSMD9 PSME1 PSME2 PSME3IP1 PSME4 PSMG2 PTAFR PTBP1 PTBP2 PTCH2 PTDSS1 PTER PTGES2 PTP4A3 PTPN1 PTPN12 PTPN2 PTPN4 PTPRA PTPRH PTPRR PTX3 PUF60 PUM2 PUS7 PWP1 PXDN PXN PYCARD PYCR1 PYGO1 QDPR QRICH1 QTGAL R3HDM2 RAB11B RAB11FIP2 RAB14 RAB1B RAB3B RAB4A RAB4B RAB5A RAB5C RAB8A RABL3 RAC3 RACGAP1 RAD17 RAD51 RAD9A RADX RAE1 RAF1 RAI14 RALA RALGAPA1 RALGPS1 RAN RANBP1 RAP2C RAPGEF3 RAPGEF5 RAPGEFL1 RARG RASGRF1 RASL12 RASSF8 RB1 RBM14 RBM3 RBM34 RBM42 RBMX RBPMS RCBTB2 RCC1L RCHY1 RCN1 RCOR1 RDH11 RDH5 REEP4 RENBP RER1 RERGL RETREG2 RETREG3 RETSAT REV3L REXO4 RFC1 RFC2 RFC3 RFK RFNG RFPL2 RFX2 RFXANK RGCC RGL1 RGS11 RGS12 RGS16 RGS19 RGS3 RGS7 RGS9 RHCE RHOC RHOD RIC3 RIPK1 RIPK4 RNASEH1 RNASEL RNF121 RNF126 RNF128 RNF138 RNF167 RNF38 RNF39 RNF8 RNMT RNPEP RNPS1 ROCK1 RPA1 RPA3 RPIA RPL10A RPL12 RPL13A RPL14 RPL15 RPL23A RPL24 RPL26L1 RPL28 RPL31 RPL32 RPL34 RPL35 RPL35A RPL36 RPL36AL RPL37 RPL37A RPL4 RPL6 RPL7A RPLP0 RPLP2 RPN1 RPP30 RPRD1A RPS13 RPS14 RPS15A RPS17 RPS19 RPS2 RPS23 RPS25 RPS27 RPS27A RPS27L RPS4X RPS4Y1 RPS6 RPS6KA1 RPS6KB1 RPS7 RPS8 RPSA RRAGC RRAGD RRP1B RSAD1 RSF1 RSL24D1 RTCA RTCB RTL8C RTN1 RTRAF RUBCN RUNX1T1 RUNX2 RUVBL1 RUVBL2 RXYLT1 S100A10 S100A13 S100PBP SACM1L SAMD9 SAMM50 SAP30 SAR1A SARAF SASH1 SBNO1 SBNO2 SCAF8 SCAMP5 SCAND1 SCAPER SCARA3 SCARB1 SCD SCG5 SCGB1D2 SCN4A SCNN1B SCRN3 SDC1 SDC3 SDHA SDHAF3 SDHB SDR39U1 SEC11A SEC13 SEC14L1 SEC14L2 SEC22A SEC61A1 SEC61A2 SEC61G SEH1L SELENOW SEMA4F SEMA5A SENP7 SEPHS1 SERBP1 SERF2 SERINC1 SERPINB1 SERPINE2 SERTAD3 SET SETD1B SETD6 SETDB1 SEZ6L SF3A3 SF3B3 SF3B5 SFMBT1 SFRP5 SFSWAP SGCD SGCE SGF29 SGK1 SGPL1 SGSH SH2B2 SH2D1A SH3BGRL3 SH3GLB1 SH3PXD2A SHLD2 SHTN1 SIGLEC8 SIGLEC9 SINHCAF SIPA1 SIRT4 SIT1 SIVA1 SKA1 SKIC2 SKIC8 SKP1 SLAMF8 SLC12A6 SLC12A7 SLC14A2 SLC15A3 SLC16A1 SLC16A10 SLC20A1 SLC22A5 SLC25A10 SLC25A13 SLC25A15 SLC25A4 SLC25A5 SLC25A6 SLC27A3 SLC27A6 SLC28A3 SLC2A11 SLC31A1 SLC35A2 SLC35B1 SLC35D1 SLC35D2 SLC38A10 SLC3A2 SLC44A1 SLC5A6 SLC6A9 SLC7A1 SLC7A5 SLC8A1 SLC8A2 SLC9A5 SLF2 SLFN12 SLIRP SMAD4 SMARCA1 SMARCC1 SMARCD2 SMARCE1 SMC4 SMC6 SMNDC1 SMS SMTN SMYD2 SNAPC4 SNIP1 SNRNP25 SNRNP27 SNRPB SNRPB2 SNRPD1 SNRPD3 SNRPF SNRPG SNRPN SNTA1 SNTB1 SNUPN SNW1 SNX17 SNX2 SNX6 SOCS3 SOD1 SORBS2 SORCS3 SORD SORT1 SOS1 SOSTDC1 SOX18 SOX21 SOX4 SOX5 SPAG5 SPAG6 SPATS2 SPATS2L SPCS1 SPCS3 SPDL1 SPG21 SPI1 SPON2 SPOP SPR SPRED2 SPSB1 SPSB3 SPTAN1 SPTBN4 SPTLC2 SQLE SQSTM1 SRP54 SRP72 SRPK1 SRPRB SRRT SRSF3 SRSF6 SS18L2 SSBP1 SSH1 SSR1 SSR2 SSRP1 SSX7 ST18 ST3GAL1 ST6GALNAC2 ST7 STAC STAG1 STAM STAM2 STAMBP STAP2 STAT4 STAT6 STK25 STK39 STMN1 STUB1 STX10 STX12 STX2 STX4 STXBP1 STXBP2 STXBP5L SUCLG2 SUCO SUMO3 SUPT16H SURF2 SUSD4 SUV39H1 SVEP1 SYN1 SYNCRIP SYNE1 SYNE3 SYNGR2 SYNM SYNRG SYPL1 SYT5 TAB2 TAC1 TACC3 TAF10 TAF12 TAF1A TAF1B TAF4B TAF5 TAF9 TAF9B TAGLN3 TALDO1 TARDBP TARS2 TAS2R16 TATDN2 TBC1D12 TBC1D17 TBC1D5 TBC1D8B TBKBP1 TBL2 TBP TBX1 TBX3 TCEA2 TCEAL4 TCERG1 TCF21 TCIM TCOF1 TCP1 TCP11L1 TDP1 TEAD3 TECR TEK TENM3 TENT4A TERF2IP TES TESK1 TESK2 TEX264 TFAM TFAP2A TFCP2 TFDP1 TFE3 TFPI TFR2 TGFB2 TGFBI THAP1 THAP12 THBD THBS2 THBS3 THEMIS2 THNSL2 TIA1 TIAL1 TIE1 TIMCC TIMM13 TIMM17B TIMM50 TIMM8A TIMM8B TIMM9 TIMP1 TIMP2 TIMP4 TIPARP TIPIN TK1 TK2 TKT TLCD3A TLE1 TLE4 TLL2 TM2D1 TM2D3 TM9SF3 TMBIM6 TMCC1 TMCO1 TMED10 TMED2 TMED3 TMED9 TMEFF1 TMEM106B TMEM106C TMEM109 TMEM123 TMEM140 TMEM165 TMEM168 TMEM176B TMEM243 TMEM258 TMEM40 TMEM47 TMEM53 TMEM80 TMEM8B TMEM97 TMLHE TMPO TMPRSS3 TMX1 TNFRSF10B TNFRSF17 TNFSF14 TNIP1 TNKS TNPO1 TNPO2 TNS1 TOB2 TOGARAM1 TOM1 TOMM22 TOMM34 TOMM70 TOP1 TOP2A TOP2B TOP3B TOP6BL TOR4A TP53BP1 TP53BP2 TP63 TP73 TPD52L1 TPGS2 TPI1 TPM2 TPX2 TRA2A TRA2B TRAF2 TRAK2 TRAM2 TRAPPC12 TRAPPC6A TRAPPC8 TREM2 TREX2 TRIAP1 TRIB1 TRIB3 TRIM13 TRIM22 TRIM24 TRIM26 TRIM3 TRIM36 TRIM45 TRIM46 TRIM52 TRIM62 TRIM68 TRIP10 TRIP11 TRIP13 TRIT1 TRMT1L TRMT61A TRO TROAP TRPC6 TRPV4 TSEN34 TSKS TSLIG3A TSNAX TSPAN2 TSPAN3 TSPAN6 TSPAN9 TSPOAP1 TTC1 TTC23 TTC3 TTC38 TTI1 TTK TTYH1 TUBA1A TUBB TUBB4A TUBB4B TUBB6 TULP3 TWF2 TXK TXLNG TXN TXNDC9 TXNL4A TYK2 TYMP TYMS TYRO3 TYW2 U2AF1 U2AF2 UAP1 UBA5 UBA52 UBAP2 UBAP2L UBE2A UBE2C UBE2D2 UBE2D4 UBE2G1 UBE2L3 UBE2S UBE2W UBE3B UBE3C UBE4A UBFD1 UBP1 UBTF UBXN7 UCK2 UEVLD UFM1 UGDH UGT8 UMPS UNC13A UPF3B URB1 URM1 UROD USF2 USP14 USP15 USP22 USP32 USP33 USP47 USP49 USP7 UTP20 UTP25 UTP6 UVRAG UXT VAMP4 VAPA VAPB VASP VAT1 VAV3 VCP VDAC3 VEGFA VEGFB VIM VIPAS39 VPS11 VPS13D VPS35 VPS37B VPS4A VPS8 WAPL WARS2 WASHC5 WBP2 WDR1 WDR25 WDR43 WDR6 WDR70 WDR74 WDR76 WHRN WNT5B WNT6 WSCD1 WTAP WWTR1 XPO1 XPO7 XPOT YEATS4 YIPF2 YIPF3 YJU2B YPEL1 YPEL5 YTHDF1 YWHAB YWHAE ZAP70 ZBP1 ZBTB22 ZBTB38 ZBTB39 ZBTB6 ZBTB7B ZC2HC1C ZC3H11A ZC3H13 ZCCHC4 ZDHHC13 ZDHHC24 ZDHHC4 ZFAND1 ZFAND3 ZFHX2 ZFP36 ZFR2 ZFTRAF1 ZHX2 ZKSCAN4 ZMIZ1 ZMPSTE24 ZMYM3 ZMYND8 ZNF106 ZNF112 ZNF117 ZNF185 ZNF197 ZNF222 ZNF225 ZNF226 ZNF235 ZNF250 ZNF253 ZNF263 ZNF280B ZNF331 ZNF335 ZNF415 ZNF428 ZNF432 ZNF44 ZNF557 ZNF576 ZNF652 ZNF654 ZNF710 ZNF79 ZNF821 ZNF839 ZNHIT1 ZNHIT2 ZNHIT3 ZSCAN32 ZSWIM1 ZWILCH ZWINT
